Paper: PMC11892499 (part 2 of 5)
Gene lists read by software from the paper's tables and supplementary files (Rummagene). Names were converted to human gene symbols, whatever the organism studied; row order is not kept.

Column: ADVS-11-2404510-s002.xlsx-Table_S2-Unnamed_3
Genes (2376): EIF3G, BRS3, BACH2, SCAF8, PREP, ZNF703, ZNF276, ZDHHC11, HGSNAT, TTC19, TM9SF3, VPS13A, POLR2K, SRSF11, BANK1, ZHX3, KAT6B, EAPP, KSR2, ACIN1, CYBRD1, ARHGAP26, CCR2, SAT2, SHMT1, CTPS2, KDM5D, PIGM, NPEPPS, PVRIG, NAT10, TOP2B, L1TD1, BSDC1, NPIPA1, ZNF883, MRPS6, GGA2, FAT3, TAS2R19, ALMS1, ATM, UBE2A, FKBP10, TMTC2, LIG3, OSTC, HYPK, TRPC1, VEZF1, TGOLN2, NT5DC3, APCDD1, RNF213, HNRNPR, NECAP2, RPL7, LAMC1, DSP, EGFR, CKAP4, CRMP1, HADHA, CALU, CIT, CHST2, CREB5, ZNF638, GATAD2B, CD46, PTMA, COPS2, CACTIN, BCL2L2-PABPN1, CCDC174, LRCH3, PKP4, TSPAN3, KANSL2, TCP1, MRPL48, SMG5, EFNA5, PPIP5K2, FUT8, DUS4L, CCDC22, SOS2, GRB2, BRIP1, PHETA1, TGIF2, CTF1, JAK3, CPNE3, CSKMT, ADGRE2, AREL1, RPL4, TFDP2, EHMT2, N4BP2L2, TTYH2, SHISAL1, BTBD9, CCDC7, PJA1, CSTF1, MPDU1, SLC1A5, GALNT1, PCDHA4, LLGL2, ZNF609, CEP290, ZNF783, PEG10, HELZ, TWIST1, ACSF3, PAX6, CXADR, PTMS, FBN1, SIAE, CLCN3, RAD54L2, MACROH2A1, MARCKS, NALCN, MAGT1, UBL5, FGD6, ZNF469, ATP1A1, GAS7, ERI1, SNX29, TTYH1, RBM12, PPP3CA, LEMD2, CASK, LAPTM4A, BUD31, SPTAN1, GPRC5A, RPS2, TRIOBP, OLFM1, EEF1D, LAMA5, MRTFB, PCDHGB2, SSX4, AKTIP, SPDEF, TLN2, PTPRA, RBAK, RASSF8, SNED1, SLC24A5, CCAR1, ATN1, SP100, TNFRSF14, GPR135, NCOA5, HINT1, YY1AP1, PHKA1, CCR10, NPHP3, RPL19, BPTF, ALDOA, ARMCX4, CDK13, RPL18A, ZEB1, PLXNA2, COX6B1, ZNF721, IGF2BP3, ATAD3B, KDM5A, SART3, AKAP12, ADGRL2, TTBK2, NR1D2, KRT14, PHIP, LCMT1, MAPKAPK5, NKTR, NUMA1, NEDD4L, SIPA1L3, TMEM98, HSP90AB1, BFAR, RBMS2, ITGAV, SERF2, AP3S1, RAB5A, SPRED2, WDR26, MIA2, GPALPP1, RGS5, PBK, SRSF10, NUCKS1, MYO5A, DCP1A, ARHGAP35, CKAP5, TASOR, CA11, FBXO42, EEF2K, ARL1, PNMA1, NHSL2, BAZ2B, RPL10, IFRD2, C3, NAA35, ABCB10, FEZ2, KLC1, GPR107, ABCC3, TTC33, HPX, SETD4, CBX4, FBXO31, LRTM3, SYDE1, TOMM70, PCCA, SLC23A3, ANKRD36, SNX1, RNPS1, OGT, ID2, APPBP2, STAC2, PJA2, CLN5, ARID1A, GOLGA4, ZMAT3, GYS1, MICAL3, ELMOD1, CIMAP3, RSPH3, ATL3, DEK, KRT15, HECTD4, ZNF431, PLD3, TTC1, DYNC1LI2, ERCC1, TMEM131, CCM2, ZBED3, TSPYL2, SRRM2, XPC, WWTR1, THAP4, RAF1, TBC1D20, LARP4B, DDX39B, COL9A2, PLS3, TERF1, ZNF146, IDH1, GALC, LARP1, CHD3, ZNF528, SLC9A6, NCOA2, MNT, DCAF17, ASAH2, ZFHX4, GNE, PARG, ZC3H14, ZGRF1, PIK3R1, SERPINB9, SLC12A6, BRD7, TIMM50, TMEM229B, CSMD2, TLE5, FAM13A, NPIPA8, EIF3J, TMEM97, RAP1B, KIDINS220, PRDX3, AUTS2, MLF2, DMKN, CNN3, CDK11B, NREP, SAFB, BCL2, EPG5, MARCKSL1, AKAP13, CASR, CELF1, CILK1, NSF, SYNCRIP, AOC3, PHLDA1, SYNJ2BP, YLPM1, RABL3, HUWE1, SH3RF3, STX16, FRYL, NDC80, POLR2A, RUSC1, BRD3, PHRF1, SUB1, ANKRD36C, ELF4, ADAMTS6, SLC35E1, TBC1D30, DBN1, RREB1, LRRC37A2, PBX1, NOC2L, UGCG, MYO10, HACD3, ZNF764, CEBPZOS, PTPN23, GPM6B, COL1A1, ZNF641, SP1, SRCIN1, CERS5, PRXL2A, BPNT2, GCN1, ACP1, EIF4E3, HSPG2, ADAM10, WTIP, PELP1, EIF2S3, ARMH4, SSTR2, MAPK8IP3, TLE1, HMGB1, NFIC, RHBDD2, DNMT3A, TENT5C, TRAK1, CPNE1, PARP3, NCOR1, AK4, PIGN, IL3RA, MROH7, RLF, TBL1XR1, MTPAP, AP1G2, RAPGEF2, ZNF544, VPS13D, PRSS35, NFATC3, ZNF334, ECM2, SNX32, HELLS, GOLGA8R, NKD1, VOPP1, MRC2, TM9SF4, RPL11, HERC4, NCKAP1, KIF5B, PODN, FNDC3B, SLC4A2, RIPK1, IDS, FIG4, NFYA, LRP10, ARIH2, ARPC4-TTLL3, PLA2G15, CDS2, IL17RD, OR1B1, TXNL1, RPL17, OTUD3, TCF7L2, LPGAT1, ARRDC3, SRA1, MEF2D, KPNA4, FZD1, COL5A1, STK38, ETV6, ZNF8, BAIAP2, TMEM209, MEAF6, MYO3A, ZBED6, STX2, MAP4, ABHD4, COL21A1, TRIM71, AGFG1, LUZP1, DDR1, STAU1, CRYZ, MAT2A, TEX13D, PHF12, USP8, MBTPS2, JAK2, SPRED1, PDE4D, SETD3, CD164, TAP1, FAM135B, TBX3, PTPN13, TNKS, MOB4, ASXL2, PDCL, EFR3A, TM9SF2, SPARCL1, NRXN1, TTLL3, TMEM201, MYH10, IQGAP3, ZFYVE16, METRN, ERC1, DLG5, DDX11, CIC, ZIC1, HDLBP, NAV1, KMT2D, NAB2, FRG1, REV3L, SASH1, ZNF316, CPSF7, FLRT2, OR3A2, LMBR1, SYNE2, SMC4, DOT1L, SENP5, PRKAA1, SERINC5, UNKL, ZBTB1, HP1BP3, TUG1, KRAS, SPATS2, WWC3, HMBOX1, SLC2A4, ALK, MATR3, NUPR1, BCL11B, COL6A3, RBPJ, CBFB, FAM199X, UBC, MED1, MRPL17, ZNF432, PLA2R1, THAP5, DDX5, SEC24A, TRG, CTNND1, ZNF354A, MGAT5, PPWD1, CD63, ITGB1BP1, PHC1, ZKSCAN2, SYNGR3, BRAF, BACH1, PRORP, NAP1L1, FAT1, PDIA4, TCF12, TTLL12, GABRA2, GXYLT2, BAG6, PABPC1, ZNF382, VPS4A, PCSK5, LRBA, EBF3, EXOC7, GALNT2, ALDH1A1, NR2C2, AKAP17A, HIF1A, COPB2, MYH14, ZSCAN2, DPCD, STT3A, DCAF7, NIFK, GFOD1, YTHDC2, RBM28, ALPK1, ADGRA3, COL11A2, FAM32A, SEC61A1, GRK2, CLCN6, RPL22, TMEM25, CCDC86, MCM7, KLC2, VAMP1, ZNF692, IGF2, ZFP91, EPOP, IGF2R, UBXN2A, SRSF6, TMEM63A, KIAA0825, NFE2L1, NIT2, EEF1B2, MCAM, CBX6, MTIF3, NCAM1, CCNY, SLC26A7, AKT2, TBC1D16, TMEM59, USP1, INTU, MGAT4A, VMP1, TMEM184C, ZNF549, SSX1, ANO6, RBM18, H3-3B, LETMD1, EML4, SPRYD4, ZNF395, CMTR1, STRN, PIP5K1A, PDGFRA, MYO1C, FAM120AOS, APOL1, AVL9, MECP2, SETD1B, ARRB2, GPRASP2, LMX1B, EDDM13, CASTOR1, AHNAK2, MADD, TCF3, CCNG2, UBR1, GUF1, MAN1C1, TMEM132C, GPD2, FOSB, SACS, ASPA, NOTCH1, TIMP2, SEC24D, LMO7, ARGLU1, RRBP1, INTS10, ADA2, ABR, MAP1B, LRRD1, BRD3OS, AGAP1, TBCD, PSMB2, GPRC5B, KLHL22, PEAK1, GABARAPL1, ISG20L2, ATP9A, NAA40, FARP1, TSPAN11, DENND4A, RPL3, GLDN, FBH1, FURIN, MSI2, MDM4, DENND5B, XIAP, APBB2, KCNQ3, PGAM1, ST6GALNAC3, XYLT1, PCSK7, MXRA5, BRCC3, HORMAD1, BANP, ATF3, TSC22D2, MED13, CREBZF, NOL6, TNRC6C, ZNF704, TMEM45A, DCAF10, KDELR2, MOV10, CYP26B1, SFI1, ARNT, ZMIZ1, TUSC3, TMSB4X, TXNIP, ZNF397, NOP56, TCF25, COPS5, CHST11, FBXO3, RSRP1, CASC3, CNOT4, SNRPD3, CACUL1, ZBTB20, UBE2Z, MPV17L, DACT1, FOXJ3, HS3ST3B1, FAM193A, CACNA1C, DCK, UBN2, GTF3C3, THOC1, KDSR, ZDHHC18, IGK, CBX1, UBR4, NBR1, RNF150, NEK6, SPAG9, WSB1, ZBTB37, COG5, MTERF2, FAT4, PATZ1, VPS13B, BCL2L1, NCBP3, PARP6, BHLHE41, HOMER2, ARL6IP5, CCNT2, PAX5, LTN1, GOLGB1, ZFYVE26, UBE2R2, EGR1, CLSTN1, CXCL12, PCED1A, GPT, ADAP1, RETSAT, INTS1, SPRY3, QTRT2, PDE4DIP, EFNA4, SREK1, QSER1, GOLGA2, DCHS1, NR2C1, JCAD, SECISBP2, ABHD16A, ZNF616, LONP2, KANSL1, P3H4, ANKRD52, BMS1, FADS1, MIDEAS, TTC3, FAM167A, GPR174, ZFP82, CARHSP1, CSNK1A1, WDR91, SMG6, CCNC, STK24, SDCCAG8, TAF1D, DDX31, AFF3, BCL2L11, BOD1, FDPS, GOLIM4, TRA2B, OPHN1, SAMD4B, MYC, COX19, BCL11A, BMPR2, COMMD3, KRT8, UBE3A, PTAR1, TBL1X, RNF4, RPL26, NDUFAF4, HLX, GRHL1, STAG1, KSR1, TFG, VPS41, DLG4, FLNC, GABRE, TCF4, FCF1, DTX3L, SLC6A16, ADPGK, EIF3A, ANTXR1, MDGA1, TMEM116, SLC25A5, EPB41, SLTM, MLXIP, ORAI2, SF1, SUGT1, RNF217, DPY19L3, BUB3, RAB5B, HMGA2, TRPS1, MTMR4, DCBLD2, SLC6A15, WNT5A, NBAS, SMIM14, ZFYVE9, KMT2C, SCLT1, NUP50, STK35, CSDE1, BBS5, OTUD6B, VKORC1L1, WNK1, EEF2, COX6C, DDX6, STRADA, UQCRC1, LIMCH1, FBLN1, HERC2, CCNYL1, ZNF394, CYB5R3, ZCCHC14, RHOH, HMCN1, PRKCB, SLC22A5, CREBBP, IFI44L, NF1, PANK3, CEP55, UBAP1, SETX, TNFRSF1A, TRERF1, MUC1, PCNX4, CEP126, WIZ, KCTD12, KCTD15, PPP1R21, B4GALNT2, LIMD1, HERC1, ABCC5, FSIP2, PLAGL2, MFN1, DDX3X, ALDH7A1, BNIP2, TTL, PRDM15, ANAPC5, YY1, VSIG10, SCAF11, PPL, TMEM132B, XYLB, PDXDC1, MACF1, CDC25B, PHACTR2, SCARB2, ATRX, CANX, ZNF480, PRRC2B, SULF1, TRIM56, ZNF569, UBR3, UNC13A, PSPC1, AXIN2, NAIP, RPL15, THY1, LGALS1, GDAP1, ATXN1, ENTPD5, ANGEL2, UBXN7, MAPK12, AFF1, TNC, NAMPT, BDP1, NOTCH3, RCN2, WDR33, SDC2, ATF7, ANKRD36B, RBM33, PRMT7, ZC3H12C, IGFBP3, ELOVL1, GOSR1, PSAP, ARID4A, SLC35B2, ZBTB12, ALS2, CD74, RABEPK, SACM1L, NF2, MSTN, FAM20B, SCAF1, MECOM, PRMT1, FGF7, SLC35F6, ZNF251, DOCK4, DUX4, CDH1, RBM5, VPS13C, ARSG, SLC35B4, AKAP9, BRD4, EMC3, COL4A5, PLPPR2, CEPT1, CACNA1D, SSX2B, PEX19, KDM3B, BMPR1A, CAPZA2, ZC3H7B, PTPN3, MTERF1, SSH1, MTSS2, AKT1, ZNF3, MMACHC, PCDHGB5, ATXN7, GDPGP1, FBXL5, NUFIP2, CCDC88A, REEP3, OAZ2, FABP5, BBX, MRM1, FASN, ALKBH5, PCDH9, BUD13, TPBG, ASPH, EZH2, EDA2R, ZNF460, COX20, SS18L2, IVD, CUL4B, SYNE3, DAP3, MLLT6, ELF2, RABGAP1L, PEX1, XPO1, ANLN, NAALAD2, TULP4, PLXNA3, NUTM2B, TECPR1, CDK12, SORBS3, NPM1, DGUOK, ODF2L, TNRC6B, CTIF, TANC1, SIRT7, RNGTT, CTBP1, RPL36, ZNF70, UBA7, CALD1, SLC38A10, RAD21, CCND3, SLC23A2, KLHL5, ODF2, CENPC, ETNK1, ABI3BP, RLIM, PLEKHA3, NEK9, ZNF362, C1S, TJP1, NADK, KIF27, CBX2, EPHA7, SP3, EEF1A1, ZNF117, MAX, EP400, KDM1B, SLC4A8, SDK2, MAP4K5, SERBP1, ABCA2, NFXL1, SPOCK1, KDM5B, ZNF302, SLIT3, EIF5, ARMCX3, CCER1, ZNF626, ADAMTSL1, SLC25A6, TANC2, NSD2, CCDC120, RALGPS2, BCL9, ZNF24, CLN3, CIRBP, RPL27A, ERVW-1, BACE1, TXNDC16, TUBB, NECAB1, FRMD6, NBN, UBR5, ANXA11, SLC46A1, HIPK1, PRDM10, MON2, SREBF2, SSBP3, PPP1R9B, TPRG1, RBBP4, CCDC125, RPS15A, CDC42BPA, RNF24, DYRK1A, HMOX2, UBA6, ARL4C, MBTPS1, PIP4K2A, LIX1L, RANBP9, ACTB, PAK3, UCHL5, ERBB2, NCOA7, PI4KA, BCL9L, FAXDC2, ZBTB21, MED28, IPO7, GPCPD1, CD34, ALOX15, ADNP, SPG7, PIGT, PPP6R2, TPM3, EIF2B5, NUTM2A, UBE2D3, IGF1R, ECI2, AKR1B1, CRACD, BOD1L1, CTTNBP2NL, SEC31A, TMEM259, ARF6, PHLDB1, WBP2, TAF9, MBD5, ZNF423, SUPT16H, EPRS1, COLQ, GABBR1, FOXN3, RUBCN, CDK6, SH3BGRL, SCART1, SULF2, DYRK2, TASOR2, SAMD1, RPRD1A, PLEKHA8, CEP350, HNRNPU, RARG, TUBGCP4, DPYSL2, COPRS, PLEC, RP9, SCYL2, RANBP2, APEX2, PLEKHF2, PTDSS2, STRBP, ACTN4, MIF, JMJD7-PLA2G4B, PTPN4, ATL2, ATP11A, ADAMTS3, IRF8, PLCB4, HYOU1, CLTC, ZCCHC2, UTP20, SNX13, BLTP2, FAAH2, ZIC5, FOS, NR3C1, PABPC4, SPTBN1, LRFN1, RPS11, SMN1, EP300, CCDC102B, CCDC57, JMY, KLHL12, SNRNP200, CAVIN1, SLC5A3, ATG2B, DBNL, CPED1, TMEM158, MRPL45, FNDC3A, LIMA1, DNM3, HMGN1, CCNJ, DCUN1D1, GGT5, PROSER3, OSTM1, POLR1D, EIF2AK2, MYD88, RPL14, SLC39A11, LRRC8C, TARBP1, ACRBP, SF3B3, ARF3, ZNHIT6, WDR74, EEA1, THOC2, PIANP, MPHOSPH8, RPS23, MCFD2, CLTCL1, PLAGL1, ZC3H13, NLGN2, FKBP9, TSNARE1, CGGBP1, CIAO3, PARP10, TMBIM6, RNF10, NUP155, UNC119B, MINK1, RICTOR, TAF1, AGMO, PACS2, MAMDC2, SLC11A2, PPM1G, PGAP1, DARS1, MALT1, JAG1, FBXW2, HES1, RPL7L1, ZFTRAF1, FHL1, TMPRSS13, CALM2, SHROOM4, RPL9, EPB41L5, NFIB, ECEL1, TRAM2, COMMD10, TOMM20, SCML1, CREB3L2, COL1A2, HNRNPA1, ZNF384, DHFR, TTC17, URB1, DCTN1, ELP3, CNN2, RERE, SLC31A1, ACTG1, CASP8, POLR2B, ALG1L2, TAF15, VCP, CD81, PPIL4, NUMBL, RTL10, LENG8, PDGFA, UBFD1, ATP8B1, MAVS, POLR3H, ZFP36L1, GSTM2, ZMYND8, PDS5A, CFAP44, GSK3A, CNOT1, SFT2D2, NACA, DMXL1, ATP5F1E, ERCC6L2, ZNF503, CNOT12, KIF26B, KCNN3, BTBD19, SLC37A2, CAD, ESYT1, KCTD10, ATXN2, RAB2A, WIF1, RBMX, CS, AP3B1, CUX1, RAPGEF6, CHD2, SMARCC2, ZKSCAN7, XRN1, LSM14A, PHAX, MRAS, UBQLN2, TMEM263, BAZ2A, RBM39, UGGT1, MORN3, ZNF791, SRSF1, COL6A2, WWOX, FAR1, EXOC2, SHANK2, HTD2, APOL6, HMCN2, TNXB, KALRN, TRIM32, JAK1, ANAPC1, NUDT4, ZNF318, RPL31, OCLN, ATP2B4, ADD3, LARP4, FAF2, RBM25, SLC16A8, RSPRY1, CNTNAP1, LIMS2, UBP1, YWHAZ, SEMA6A, INSL3, UBE2G2, ALG10B, GNAO1, SNX14, CRY2, PRDM6, ZC2HC1A, RBM26, CDH23, TLK2, TAF4B, PRPF40B, GCC2, NARF, FUS, FAM20C, SBNO1, ERMP1, CASZ1, BBS9, WDFY3, NDUFS1, VCL, TOM1L2, MMP14, YIPF5, SUSD2, GNB5, USP47, L3MBTL1, AZIN1, QRSL1, COL27A1, ARCN1, DENND1A, QRICH1, SOX6, MAPK7, PHC3, SPINT2, ABHD18, HNRNPA2B1, TLK1, CDK4, CATSPERT, LPP, RPS26, RIGI, UCHL1, RPL21, ZNF214, ZFYVE1, CCNI, DAZAP2, UNC13B, PAX9, KIF1A, ZNF37A, LRIG2, CTTN, MAGI2, LRP1, RIPK4, DDR2, BNC2, SERPINF1, KLF6, SNX8, UBE2H, PSMF1, SGSM2, SCNN1A, PDLIM3, MYO9A, NR2F2, CCNE1, TBCK, CDH4, FAM222B, GFRA1, TNRC18, CHD9, SPCS3, B4GALT5, DROSHA, ZNF462, GAB2, ZNF678, RACK1, FMNL3, PCDHGA2, SMAD3, GORASP2, KDM6A, FAM168B, C1RL, PNRC1, ZNF106, NUP98, RAB15, GAPDH, RPL13, NEU4, UBE2O, GRN, SMARCB1, FXR1, KLF13, VHL, TPR, AGO2, AP2B1, RMP64, MMP16, SSBP2, CD44, PHKB, FAM241A, PPFIBP1, EIF4ENIF1, COL9A1, EIF4A2, TPI1, GNS, ZC3H11A, PKD2, KMT2A, U2SURP, LRRC37A3, RAD50, CA5B, BTAF1, CTSD, POGZ, PARD3B, NAA15, SUCO, PSD3, ZFHX3, STK3, BTRC, SSX2IP, RXRA, TRIM44, CLCN5, FOXP1, FBN2, HEATR5A, SYNRG, EIF3L, PDZD2, BRWD1, WDR6, SERINC3, HNRNPH3, KIAA1217, GPI, STAT2, MELTF, LDLRAD3, MRPS16, SLC9A7, STX6, TBC1D12, LRCH1, ARNT2, COQ4, UBALD1, DCUN1D4, GIT2, THRA, FBRS, ERLIN2, RPL23, PIGL, PDGFRB, BCOR, GABPB2, SCUBE2, OAS3, GSPT1, CEP85L, PLBD2, MAP4K2, TEAD1, LANCL1, BZW2, GRIN3B, TGFBI, RPL29, RAI1, POSTN, CBX8, YWHAE, SENP6, FTL, NAGA, FTO, RAD52, PROS1, NUCB1, SUN1, GTF2H2, FCN1, RAD51C, ARID5B, RBM15B, RPS3, PRRC2A, IFI16, EWSR1, IRF3, TRIP12, TRIM29, CIAO1, TBC1D3, CSPG5, TET1, SH3PXD2A, SHC1, KDM5C, HEXB, ANKIB1, TTC28, PAFAH1B2, FBXO16, GRIK3, PPIF, KCTD2, PIP5K1C, TMPO, MMP24OS, H3-3A, TSG101, PABIR1, COLEC12, RAC1, GLIS2, PRND, ECD, RPUSD3, SPIN1, NTSR1, ITGA9, GTF2I, TTC7B, RASSF3, AGAP5, CD24, CRISPLD1, MYLIP, TEF, PKN2, ITPR1, EIF4B, ARFGEF3, USP46, KCNK6, EPHB2, SERPINB6, STT3B, RUNX1T1, ANKRD17, RORB, ITM2B, TBX18, MTRR, DCTN4, KIF26A, TBC1D23, HOOK3, PPP1R13B, FEM1B, HDAC3, MAN2C1, FBXL19, FAM133B, UBE2V2, RBFOX2, BRD8, RBMS3, NR4A3, RNF169, NPR2, SYN2, SEMA6D, FSCN1, LBH, SLC25A22, ZNF654, HIF3A, STRN3, TRIR, RPL12, COQ10A, CYB5D2, LRRC58, RSF1, SPIRE1, RPL8, ILK, PDIA3, ZNF121, BCL2L13, ATP2B2, TMEM183A, SH3GLB2, NSD1, HTRA1, MYLK, GOLM2, VPS35L, C2CD5, TRIM8, SPON2, VDR, VDAC1, TCF20, NINL, SZT2, ILF3, RORA, DUSP3, HNRNPM, DENND4C, DICER1, CAND1, EIF3H, KLHL24, TOGARAM1, SRBD1, SYNPO, OGA, ST3GAL3, DBT, RPL37A, LAMA4, RGP1, CTDSP2, HIP1, SH3BP5L, CDC42EP3, MAP3K20, LRIG1, PPP4R3A, SHISA2, EIF4G2, ZNF207, STOX2, ACADS, CFLAR, THSD4, CATSPER2, KISS1, TTYH3, CNOT9, CNNM2, SRPK2, COL3A1, SGTA, MAPK8, MAML1, TIAL1, RANGAP1, AMFR, AHI1, SPAG17, CSNK2A1, SSU72, NPIPB5, TBX19, SMAD2, DDX17, CACNB3, YME1L1, TRB, ZNF605, ROBO2, SNTB2, SLF1, ZNF444, YAP1, ADARB1, DCUN1D3, DNAJC3, AGO1, TMEM38B, RRP12, CCDC66, SH3D19, CCT4, SYNJ2BP-COX16, MFN2, CDON, ZNF514, MYH9, STARD3, ZBTB43, IRF2BP2, ACTR2, CDK14, CTDNEP1, NRP1, NFIA, POLR1A, SFTPA1, SMARCAD1, PHF21A, ANKRD11, TRIM69, TSC2, INTS6L, CLNS1A, FKBP15, CCND1, AP3M1, ITGAX, CEP170, JUP, ARHGAP5, POU2F1, MYEF2, BROX, TRIQK, MAP4K4, SNRPE, INO80D, RYBP, ATP1A2, FLNA, VIM, PDPK1, CDH11, LAMB2, GRK3, EBF1, FER, INTS3, TMCC3, TPRG1L, FAM76B, FLNB, KHDRBS1, BGN, SLC25A29, PAQR7, TGFBR3, LARS1, PDPR, ARPIN, MUC6, SMG1, ZXDC, LRRTM2, DNAH11, SRP72, MTDH, NES, ABCC4, CA12, FILIP1L, NUP62, MCPH1, SUMO2, GON4L, CNP, CTSA, GNAQ, PKD1, TOB2, DZIP3, USP9Y, COL7A1, MAZ, ZMIZ2, GABPA, ALDH1A3, ARB2A, GALNS, ZIK1, UBE2V1, TAPBP, SPG11, NTRK3, ENGASE, LETM1, DNASE2, SLK, NIPAL3, R3HDM2, ITPRIPL2, MED13L, CRELD2, MRPS33, TENM3, IP6K2, CHSY3, SMPD4, PCDHGA3, CBX5, DBF4, CTNNA1, H6PD, ZNF486, LRP4, FAS, PDE2A, TRAPPC11, ZNF407, AP1G1, SOX11, EXT2, WDR43, JMJD4, GTF2H3, NOL9, POTEI, TBC1D8, DDHD1, LRRC69, PTGR2, ARHGAP1, PHACTR1, TPM4, POU6F1, ARL17A, COP1, PRPF8, DVL1, GNAI2, CAPRIN1, SERTAD2, ARHGAP29, MDFI, YEATS2, ADAR, KCTD7, IPO13, DIS3, GLI1, CSNK1G3, FGFR2, SKIC3, PRKAB1, DCAF16, DNAJB14, NDRG4, KLF7, SON, NXN, THAP12, UFM1, CEP76, TRANK1, CHAMP1, SLC39A6, RPS13, IFT140, EID1, WRN, ZNF711, SCARA5, MID1, MTR, SLC35E3, ATP10D, HEXIM1, YARS1, DHX35, PARVG, MYCBP2, DNM1, FCRL4, EXPH5, STAT5B, STK25, DYNC1H1, RTKN, ARHGAP17, OPA1, AFF4, PCDHB10, EPHA4, TAGLN, CUL7, HNRNPA3, STYX, ANKRD44, IQGAP1, FARP2, CDC40, MTRF1, SNAI2, NCOR2, SH3GL2, SARAF, PHF20, SMARCD1, BAG4, EVL, CLSTN3, NFIX, ZNF571, QKI, KAT7, SET, ANKRD16, CERCAM, TBC1D5, FAM161B, COL4A2, PRKAR2B, BARX2, GNAS, CCND2, MVK, SNRK, TRA, ZDHHC11B, AGO3, TP53INP1, GMPS, FGFR1, SOD2, G2E3, YPEL2, GID4, CTC1, UBE2E3, RPAP2, DIPK2A, MLYCD, PFKFB4, ZNF644, TLE4, RPUSD4, CHD1L, FKBP5, SESN1, CLK1, VAC14, AHNAK, RAB5C, GTF2IRD2B, RNF11, C2CD3, HELB, ATPSCKMT, DYNC2H1, HADH, LAMP2, MAK16, SPPL2A, EXT1, HOXB3, AKT3, RAB21, COL12A1, TGFBR1, ORAI3, THBD, RPL7A, RBM12B, ZNF518A, ZNF587, SUGP2, SUFU, GRM4, SIRAL2, ASH1L, MRPL19, SLC39A9, ZMYM5, PCF11, MMP2, PTCH1, ITGA10, MPRIP, GLUL, DSTYK, ASXL1, CDK5RAP1, HNRNPH1, TMEM14C, FBXO21, SLC35A3, SESN3, TBC1D9B, LRRC41, SOX5, NBEA, CAMTA2, PPP1CC, PXDN, LMNTD1, ADRA2A, PTPRM, PTGFR, ZNRF3, TRA2A, DDB1, PDK3, SMARCA4, MRPS30, BSG, CEP295, EPHA3, ANAPC16, LAMA3, RBM20, HCFC2, CHD6, CLASP2, TAOK3, NFAT5, ZBED4, SUPT5H, PPP4R2, ZDHHC20, TNFAIP8, SSX2, CHMP2B, YBX3, ABHD5, SELENOI, FBXL20, VCAN, USP7, WDR19, RSRC2, NID1, QRFPR, CDC42SE1, MYO1D, HEPH, TOMM40, CMC2, ADCYAP1R1, YAF2, CCZ1B, PRTFDC1, SRC, KIAA0586, USP25, MEF2A, SUPT6H, NUMB, SEMA5A, POLR2J3, RANBP17, CSF2RA, ZNF219, CLIP1, SFPQ, CABLES2, SKI, KLHDC10, SLC35A4, SCUBE1, KIAA1958, STAG3, IL31RA, SRSF5, ZNF790, PGGHG, ADCYAP1, LHFPL2, PRRC2C, SAMD5, BTBD1, TADA2A, NMNAT1, MAPK1IP1L, XPNPEP3, BHLHE40, PPP2R3B, NDUFA12, LRRC3, PTPRF, PCYT1A, RNF149, ATP2A2, ARPC3, LATS1, ZMYM4, ZNF211, CFAP410, NUP54, RIF1, RAB11FIP4, DAPK2, FXN, STAMBP, STK33, KPNA5, ZC3H6, TUBE1, MKNK2, RMND5A, ORC4, DISP1, EPN1, IFITM2, RGS22, CHRDL1, MXRA7, CORO1C, CRLF2, ARID1B, WDR36, TNFRSF19, KLF9, COL4A1, ZFP90, FBLN5, RABEP1, COL25A1, KAZN, TPGS2, PLEKHA4, PODXL, MTHFD1L, ZNF557, CCL28, RPLP2, ARHGAP30, RPS8, TLN1, SRSF3, ZNF573, LRRK1, NUCLEOLIN, SLC6A8, SMC3, GRSF1, MDC1, MOB1A, DHX15, ZNF267, UTRN, TMX4, ESPN, FN1, CCDC47, PCDHGB7, LAT2, TIFA, PUS7L, GANC, ARID4B, TPT1, ZNF83, ARL17B, PPP6R3, TSPAN9, NRP2, SIN3B, ZFY, EHBP1L1, ZYX, DNAJC10, SFTPB, DCAF6, ABI2, MAGI1, ANKRD10, HSPA9, ZNF652, GLI3, TPP1, FNBP4, CFAP36, NUP214, PPP3CB, ULK2, PNISR, FAM120A, SERPINE1, BCLAF1, SMAD4, TNFRSF25, ZMYM2, HNRNPC, HECTD1, TRAPPC2L, USP34, TNFAIP2, JMJD1C, ROBO1, SMOC2, PCBP2, RBBP6, EBF2, OSGEP, RALGAPB, MXRA8, BRD10, RABGAP1, ZKSCAN8, SEL1L3, WDR45, COL6A1, HIPK2, COL18A1, ZNF559, CNTNAP2, CBL, COPA, PRDX2, TLL2, CACNA1A, TMEM100, SRP9, TNFRSF21, B3GNT9, SERPINE2, RBM14, DGKH, PSENEN, EXOSC6, RHOJ, JTB, SUSD1, TIA1, DST, ATXN3, ARHGEF2, MAPKBP1, POLD4, ABL1, APEX1, TET2, ZNF347, PRKDC, FAM135A, KMT2E, PIGP, NRIP1, SSH2, TLE3, MMD, HAUS6, NOL3, CTNNB1, ARMC10, SLC29A4, PDXK, PCBP1, CACNA1B, ATF7IP, B2M, SPATA22, ZNF512, ADGRE5, USP9X, CDC42EP4, ZNF451
